Paper: PMC8977288
Gene lists read by software from the paper's tables and supplementary files (Rummagene). Names were converted to human gene symbols, whatever the organism studied; row order is not kept.

Column: OMCL2022-5696686.nxml--Gene
Caption: cells were exposed to CSE (Figure 4(c)). Moreover, ROS-related gene expression is shown in **Table 1**  The top 20 genes of Hallmark reactive oxygen species gene setG6PDGCLMSOD1TXNHHEXGSRPRNPPRDX1HMOX2GCLCPRDX6SCAF4GLRXATOX1GLRX2GPX3SBNO2ERCC2TXNRD2NDUFA6
Genes (20): NDUFA6, SCAF4, TXN, GCLC, TXNRD2, HHEX, PRDX1, SBNO2, ERCC2, GCLM, PRDX6, PRNP, ATOX1, G6PD, GLRX2, HMOX2, GSR, GLRX, SOD1, GPX3
